Paper: PMC9469581
Source: Rummagene, which extracts columns of genes from supplementary tables. Genes are given as human symbols even where the study used another organism, and not in the table's order.

Column: 12929_2022_Article_854.nxml--Name
Caption: Expressions of TRIM proteins are frequently altered in HCC patients (Table **2**)  TRIM expression and related clinical characteristicsTRIM3TRIM7LowTRIM11DFSTRIM14RFSTRIM16PMLCumulative relapse rateTRIM25TRIM26TRIM28TRIM29LOWTRIM31TRIM32TRIM33RecurrenceTRIM35Time to recurrenceTRIM37HighTRIM44TRIM50TRIM52TRIM55TRIM56TRIM58TRIM59TRIM66TRIM71
Genes (25): GATM, PML, TRIM11, TRIM14, TRIM16, TRIM25, TRIM26, TRIM28, TRIM29, TRIM3, TRIM31, TRIM32, TRIM33, TRIM35, TRIM37, TRIM44, TRIM50, TRIM52, TRIM55, TRIM56, TRIM58, TRIM59, TRIM66, TRIM7, TRIM71

Column: 12929_2022_854_MOESM2_ESM.xlsx-Supplementary_Table_S1-Supplementary_Table_S1
Caption: cbioportal [46, 47]. TRIMs are altered in 56% (196/353) of patients. TRIM11(7%), TRIM17(6%), TRIM35(6%), TRIM46(1**2**)  Additional file 2: Table S1. Differential gene expression under different mutation status in HCC through TIMER2.0. The logFC with statistical significance (p<0.05) are colored in the table. Table S2. Cox analysis for all TRIM proteins based on TCGA-LIHC patients with OS more than a month. Table S3. Intracellular location of TRIM proteins from uniprot
Genes (74): CMYA5, MEFV, MID1, MID2, PML, RNF207, TRAT1, TRIM10, TRIM11, TRIM13, TRIM14, TRIM15, TRIM16, TRIM17, TRIM2, TRIM21, TRIM22, TRIM23, TRIM24, TRIM25, TRIM26, TRIM27, TRIM28, TRIM29, TRIM3, TRIM31, TRIM32, TRIM33, TRIM34, TRIM35, TRIM36, TRIM37, TRIM38, TRIM39, TRIM4, TRIM40, TRIM41, TRIM42, TRIM43, TRIM44, TRIM45, TRIM46, TRIM47, TRIM48, TRIM49, TRIM5, TRIM50, TRIM51, TRIM52, TRIM54, TRIM55, TRIM56, TRIM58, TRIM59, TRIM6, TRIM60, TRIM61, TRIM62, TRIM63, TRIM64, TRIM65, TRIM66, TRIM67, TRIM68, TRIM69, TRIM7, TRIM71, TRIM72, TRIM74, TRIM77, TRIM8, TRIM9, TRIML1, TRIML2

Column: 12929_2022_854_MOESM2_ESM.xlsx-Supplementary_table_S2-Supplementary_table_S2_univariate_cox_analysis_of_TRIM_family_in_HCC
Genes (74): CMYA5, MEFV, MID1, MID2, PML, RNF207, TRIM10, TRIM11, TRIM13, TRIM14, TRIM15, TRIM16, TRIM17, TRIM2, TRIM21, TRIM22, TRIM23, TRIM24, TRIM25, TRIM26, TRIM27, TRIM28, TRIM29, TRIM3, TRIM31, TRIM32, TRIM33, TRIM34, TRIM35, TRIM36, TRIM37, TRIM38, TRIM39, TRIM4, TRIM40, TRIM41, TRIM42, TRIM43, TRIM44, TRIM45, TRIM46, TRIM47, TRIM48, TRIM49, TRIM5, TRIM50, TRIM51, TRIM52, TRIM54, TRIM55, TRIM56, TRIM58, TRIM59, TRIM6, TRIM60, TRIM61, TRIM62, TRIM63, TRIM65, TRIM66, TRIM67, TRIM68, TRIM69, TRIM7, TRIM71, TRIM72, TRIM73, TRIM74, TRIM75, TRIM77, TRIM8, TRIM9, TRIML1, TRIML2

Column: 12929_2022_854_MOESM2_ESM.xlsx-Supplementary_table_S3-Supplementary_table_S3_intracellular_location_of_TRIM
Genes (75): CMYA5, MEFV, MID1, MID2, PML, RNF207, TRIM10, TRIM11, TRIM13, TRIM14, TRIM15, TRIM16, TRIM17, TRIM2, TRIM21, TRIM22, TRIM23, TRIM24, TRIM25, TRIM26, TRIM27, TRIM28, TRIM29, TRIM3, TRIM31, TRIM32, TRIM33, TRIM34, TRIM35, TRIM36, TRIM37, TRIM38, TRIM39, TRIM4, TRIM40, TRIM41, TRIM42, TRIM43, TRIM44, TRIM45, TRIM46, TRIM47, TRIM48, TRIM49, TRIM5, TRIM50, TRIM51, TRIM52, TRIM54, TRIM55, TRIM56, TRIM58, TRIM59, TRIM6, TRIM60, TRIM61, TRIM62, TRIM63, TRIM64, TRIM65, TRIM66, TRIM67, TRIM68, TRIM69, TRIM7, TRIM71, TRIM72, TRIM73, TRIM74, TRIM75, TRIM77, TRIM8, TRIM9, TRIML1, TRIML2
